Paper: PMC8610329 (part 1 of 2)
Gene lists read by software from the paper's tables and supplementary files (Rummagene). Names were converted to human gene symbols, whatever the organism studied; row order is not kept.

Column: mmc1.xlsx-M1-Thai-53
Genes (276): RORB, APOL6, DTX3L, DYNLT1, ASPNAT, TNFSF10, SCIMP, MASTL, GNB4, FGD2, ST3GAL5, ETV7, UNC5C, STAT2, AKAP7, CASK, IFIT2, UGT8, SNAI1, CIMAP1B, KLHDC7B, DUSP5, ERVK3-1, DUSP8, CXCL11, GMPR, HLA-F, FAS, PTPRU, STAT1, PDGFRL, OASL, APBA1, PSMB9, OAS3, KIAA0040, CXCL9, LAMP3, EPHB2, CFH, OAS2, PARP12, RASGEF1B, CCL7, PPM1K, TNFSF18, GBP1, GBP4, CHRNB1, COL22A1, AXL, C4orf33, NUB1, CMKLR1, RSAD2, ANO5, IL15, IRF6, CACNG8, ATP10A, CNTN4, HERC6, TRIM5, ZBED1, SPRY4, CSGALNACT1, CD80, SLFN5, LAP3, ZCCHC2, TMEM268, IRF2, CETP, RUBCN, SP110, TTC9, SLC6A9, EPHA7, RASGRP3, GBP3, GALM, PODNL1, FABP4, PRKCE, CCR4, PATL2, CYP19A1, TRIM26, B4GALNT1, TMCC3, TMEM171, RBFOX2, ENDOD1, LRATD2, APOL2, DSC3, TNK2, ZC3H12D, IFI27, MAK, SECTM1, EPSTI1, GCH1, GRIP2, C17orf67, BLOC1S3, SAMD4A, KALRN, SHFL, EXT1, KIAA1958, SGMS2, BMPR2, PHF11, PGBD5, TTC39B, APOL3, KMO, TLR7, MX1, SLC25A28, CASP10, IL1RN, TBX1, TRIM56, ADAMTS1, TMEM229B, XRN1, CD7, IFI44, PML, IL17RD, IL15RA, CADM1, MYD88, SIGLEC1, MISP3, BEND4, GBP5, FBXO6, IFIH1, SPATS2L, IFIT1, CSRNP1, PALD1, HELZ2, CCL8, RGL1, PTX4, IFIT3, SEPTIN4, SELL, PLSCR1, ISG20, CXCL10, NAPA, NT5C3A, RBM43, TENT4A, SLC38A5, TCF4, RIGI, DHX58, PDCD1LG2, EIF2AK2, GPR180, DDX60, HERC5, ATF3, NCOA7, BATF2, IFIT5, RHBDF2, UBE2L6, STAP1, CMPK2, TENT5A, RNF213, SAT1, TARM1, AMOTL2, PABIR3, IFNB1, SP140L, INKA1, CHST12, SLC12A8, EXOSC9, APOL1, IGSF1, TPST1, PLEKHH1, SAMD9L, HAPLN3, TAP1, N4BP1, ENPP2, MUC1, VSIG10L, APOBEC3G, BLZF1, BTC, PARP9, IRF7, PANX1, HESX1, AIM2, KIR2DL4, P3H2, SCLT1, GCNT4, HPSE, PRKAG2, EXOC3L1, MYOF, PNPT1, IL6, PLEKHA4, MX2, IFI44L, SEMA6A, JUP, ATXN7L1, GTPBP1, APOBEC3F, IFI16, SDS, ABLIM3, NTNG2, TOR1B, TMEM255A, TAGAP, USP18, RTP4, JAK2, TRIM31, TRANK1, RHOBTB1, NKAIN1, PARP14, TELO2, CMTR1, TNFSF13B, SAMD9, OAS1, GRIN3A, ZNF107, ZNF366, ISG15, PARP10, NEXN, PEX5L, IL27, PLPPR4, PAX5, XAF1, SMTNL1, SERPING1, TRIM69, ARHGEF3, IFI35, CSPG4, IL4I1, TRIM22, PHACTR4, IRF1, HEPH, HSH2D, ZNFX1, SCUBE2, RIN2, CD274, MSRB3, CSF1, RERE, ITGA3

Column: mmc1.xlsx-M1a-Thai-53
Genes (54): IFNL1, ISG20, SMTNL1, CXCL10, APOBEC3A, ATP10A, IFNB1, EPHA7, SAMD9, SAMD4A, AMOTL2, MX1, EPHB2, MSRB3, RIGI, PAX5, PTX4, OASL, IFIH1, CCL8, IGSF1, ETV7, RSAD2, P3H2, CCL7, NKAIN1, PPM1K, NEXN, KALRN, JUP, ATXN7L1, CD80, MX2, DOP1A, PLEKHA4, DHX58, HESX1, IFIT3, ENPP2, TNFSF10, IFIT1, GMPR, C17orf67, CXCL11, LAG3, USP18, RBFOX2, STAP1, HERC5, HERC6, SEPTIN4, TMEM171, IFIT2, CASK

Column: mmc1.xlsx-M2-NHDP
Genes (13): PDPN, PDGFA, MDGA1, SLAMF8, MGAM2, ADAMTS4, MS4A3, SLAMF7, NHSL2, TNF, C3, GPR84, CCND1

Column: mmc1.xlsx-M2-Thai-53
Genes (454): LGALS3BP, CCR4, TNFAIP6, SERPINB9, XRN1, TRIM56, GCNT2, CCL8, EPSTI1, RNF19B, ZNFX1, C17orf67, SDK2, GPR142, MYBL1, LAMP3, ERVK3-1, PML, CD34, IL27, CYP2J2, LGMN, P2RY6, CXCL12, CFH, DUSP8, ARHGAP23, KIR2DL4, SP140L, H2BC21, IL15, SEPTIN4, HLA-F, NUB1, LILRB1, SGMS2, VSIG10L, UQCC4, SECTM1, GRIP2, OAS3, ANO5, SERPING1, TYMP, STARD5, TMEM255A, FXYD6, SPHK1, IRF1, ISG20, STAT2, PARP10, RGL1, CIMAP1B, IFI44L, GAREM1, EPHB2, MOXD1, NCOA7, RIN2, SCLT1, ZBED1, CD163, CACNG8, RABAC1, AIM2, MSRB3, MISP3, PANX1, MX2, DDX60, STAP1, PABIR3, NEXN, TMEM171, NTNG2, PSMB9, PNMA2, FCGR2B, ZBTB42, RIGI, BMPR2, LILRA6, ZBP1, GBP1, SYNJ1, SAMD9, SIGLEC1, ANKFY1, CHST2, TRIM5, SLC12A8, IFIT2, IL15RA, SIGLEC14, TNFRSF11A, TMEM217, TNFSF10, STAG3, GALM, ARID5A, RTCB, CD80, PLEKHA4, RHBDF2, GCNT4, ENPP3, IGFBP4, UNC5C, AXL, DTX3L, HELZ2, TRIM21, DUSP5, APOBEC3H, JUP, IFIH1, TAGAP, GADD45B, CNP, CCNJ, ABTB2, MSX1, NCKAP5, HESX1, NT5C3A, JAK2, PRKCQ, LHFPL2, TTC39B, SDS, PDCD1LG2, CCL7, CASP10, HSH2D, APH1B, IFI16, MAK, PKD2L1, NHLRC3, CLDN23, TFAP2C, MYD88, USP18, C4orf33, ARHGAP25, GBP3, LY6E, IFIT5, XAF1, HERC5, PAX5, IKBKE, OASL, ADPRS, EHD4, RBFOX2, EXT1, HES4, KIAA0040, PI4K2B, IL10RA, SAT1, TMCC3, FGL2, HAVCR2, CD274, ENDOD1, APOBEC3G, ASCL2, MSR1, ZC3H12D, SGIP1, IFI30, IDO1, CMPK2, MX1, TLR8, FBXO6, RHPN1, RXFP1, IFIT1, CASP1, ARHGEF19, ENTPD5, GRIN3A, ENPP2, GIMAP4, ASPHD2, PDGFRL, APOL3, CDK18, SIGLEC11, SAMD4A, RUBCN, RTP4, SPATS2L, MUC1, OPTN, GBP2, PLEKHH1, GPR161, SYTL3, NKAIN1, RNF213, APBA1, IFI27, OAS1, KCNQ2, PARP9, IGSF1, ST3GAL5, ZNF366, BLNK, SHFL, ARHGEF3, PHACTR4, TRIM22, SLFN5, LGALS9, TMEM106A, DHRSX, MAML2, HIVEP2, MOB3C, OTOF, RBM43, EPHB3, CXCL10, ARMCX1, IL17RD, SAMD9L, EGF, SPSB1, HEXD, GPR180, NUPR1, LILRA5, SLC25A28, KALRN, PARP14, KIAA1958, IL4I1, CHST12, RNF125, C21orf91, ZCCHC2, CCDC194, TNFSF13B, ADGRD1, RORB, PDE4B, SOCS1, NLRC5, LPAR1, NFIX, ZNF107, KIAA1671, TENT5A, IL1R2, TCF4, BTN3A3, OAS2, IFIT3, TRADD, CBR1, KITLG, APOBEC3F, EXOC3L1, MLKL, IL20RB, HPSE, ADGRE1, KIAA2012, SCRN1, PNPT1, PTX4, MMP13, LINGO1, SELL, MOV10, CLIC5, IRF2, PODNL1, SCUBE2, BLZF1, KIF19, SLC38A5, ITGA3, TRAFD1, FGD2, IRF7, RAB43, UBA7, TNK2, ATP10A, RIPK1, TBC1D9, PARP12, LILRB3, REC8, BATF2, PATL2, MARCKS, APOL2, MASTL, DDO, TAP1, STARD4, LAP3, ARL4C, FPR3, IFNL1, LAMB1, CADM1, PTCHD4, MEP1B, RASGRP3, EIF2AK2, PPM1K, APLP1, FBXO15, FAS, CYP19A1, ANXA2R, STAT4, PCDHAC2, CSRNP1, IQGAP2, IRF6, ATF3, BLOC1S3, GMPR, APOBEC3A, HAPLN3, IFITM1, GBP5, IFI6, ATXN7L1, NKD1, HEPH, SLC27A3, APOL1, CD86, PXDC1, TTC38, HERC6, FCGR2C, DYNLT1, USP53, IFNB1, IL1RN, KDM6A, TRANK1, RAB8B, IFI44, ISG15, KMO, AMIGO2, CXCL11, CEACAM1, GLT1D1, ATP8A1, MTMR1, PHF11, TOR1B, RNF217, TMEM150B, NCF1, MYOF, TRIM26, S1PR2, LAG3, ARL5B, CARD16, P3H2, N4BP1, TRIM31, PCGF5, NOD2, GTPBP1, SCIMP, ART3, UBE2L6, PLAAT2, SLITRK2, TRIM69, ABLIM3, RSAD2, RERE, PTGIR, CMTR1, GCA, PTPRU, CCL13, DLG3, PLPPR4, SLC31A2, DHX58, CXCL9, MTURN, TENT4A, DAPK2, MDGA1, STAR, PLAT, STX17, TELO2, GCH1, PRKCE, TBX1, CCDC181, ADAMDEC1, ACSM5, EXOSC9, PXT1, GNB4, FRMD3, NUDCD1, IRF9, DLL1, AMOTL2, CSF1, RASGEF1B, GBP4, GPRIN3, CASK, BTC, TNFSF18, SLAMF7, UBFD1, SEMA6A, CD7, C3, PLAAT4, TNS1, TLR7, OSMR, SP110, MAFB, THTPA, PRKAG2, CMKLR1, PLSCR1, SLFN12, CACNA1A, EPHA7, AGRN, ETV7, SUOX, TRIM14, IFI35, TMEM229B, STAT1

Column: mmc3.xlsx-M1a-M1-NHDP
Genes (550): GPRIN3, EBF3, ARHGAP33, PYHIN1, SAT1, WDFY2, ZNF419, GUCY2F, FIBCD1, CFH, GRPR, RGMA, ADGRG5, MEIS3, ZNF439, P2RY1, SEMA3C, FYN, RAB11FIP4, ARID5B, BATF2, SPHK1, STAC, CXCL2, STAB1, TAP1, HLA-DPA1, CACNA2D3, SERPINB2, IFI30, BCL6, VCAM1, PIGR, SLC38A1, SPP1, SLC6A9, CHIT1, SLC7A8, GPAT3, TXLNB, LILRB3, ADAM12, CD163, GBP2, PLXNC1, CCR7, IL15, RAB3C, LILRA6, KREMEN1, AJAP1, MYOZ1, SPRY3, HLA-F, DISP1, HSD17B14, PRDM1, CLCNKA, OLFML2B, SH3PXD2B, PHGDH, SERPINB10, B3GALNT1, TMEM255A, GALM, SLAMF7, KCNA3, ALDH1L2, HHLA2, TMEM154, RARG, PRSS23, ENOX1, PIK3C2B, STXBP5L, SMIM10L2A, KCNMB1, CXCL5, SMTNL1, TPM1, LGALS3BP, AQP9, CCDC88B, UNC79, ANKRD22, ST3GAL3, EXT1, MYEOV, SMPDL3A, MYO1B, MYO7B, SLC11A1, GBP5, APOL3, ATOH8, CXCR2, LAMP5, S100B, LIMS2, NCF1, CAMSAP2, KCNK13, EGR3, DRC10, RGL1, TENT5B, CXCL16, DUSP4, HES1, SPTA1, WLS, ORM2, AFF3, LGALS12, GRIP1, GNG12, NUAK1, FAM135B, SETBP1, ISG20, CXCL10, SNAI2, HS3ST3A1, TFAP2C, RND3, CXCL9, FPR1, NPAS4, HLA-DMA, OTOF, DLL1, FAS, TEAD3, ADM2, FN1, GPR84, ADPRHL1, ROR2, SLFN13, HLA-DMB, LOXHD1, BPI, COL12A1, PLAUR, SLC15A2, SYTL1, GNLY, IL1RN, SLC40A1, PDK4, COL6A2, SLCO4C1, OR7C1, CCND1, SOCS2, SLC16A10, ZNF852, INPP5J, ZFYVE28, TLR8, DHRS3, FUCA1, HLA-DRA, KALRN, SGIP1, IFI27, LILRA5, CDCP1, CUX2, NRG4, YAP1, GHRL, NEDD9, KCNS1, GRB10, ACSM3, HMOX1, IFI44L, VAT1L, FHDC1, STAR, SLAMF8, TGFB1I1, MS4A3, CRTAM, ATP6V0D2, CNTN4, F13A1, INA, STXBP6, CARF, SLC12A7, CTTN, RBM24, RAD9B, CCRL2, NATD1, MYO5C, IRAG2, IRX3, DOCK4, ISL2, TCF23, CTSO, RHEX, ZNF773, IL15RA, SNX7, ZAR1, ADGRD1, APOL4, HDAC9, SERPINI2, NMNAT3, TCHH, CELSR2, PIPOX, MLXIPL, ZBTB12, MCTP2, CLMN, SSBP2, KLF2, GUCY1A2, SRGAP3, ESAM, CDC42EP2, BCL2A1, LRRC17, IL32, KCNJ2, PAX5, PDE9A, GPA33, ANKRD55, TNFRSF9, TGM2, BMP6, NAV3, WDR49, THSD7A, C1orf122, NR1D1, LRRK2, CLCN4, ADAMDEC1, AXL, SLC13A3, C1QA, EBI3, GPT2, RAI14, L1CAM, HLA-DRB5, CCL8, SPOCD1, COL22A1, NCALD, GGT5, CXCL1, MPP7, SECTM1, CHST15, MARCKSL1, GSDMB, TRPM8, MYEF2, GBP4, CA3, TMEM144, RTN4RL1, GLIS3, SESN2, FCGR3A, TGM5, TMEM156, NKX3-1, SYN3, ROS1, STAG3, TTC39A, C1QC, GAPT, HLA-DQA1, WHRN, LDLRAD4, RAB6B, SYTL3, TMCC3, INKA1, OLFML3, PARD3, CFAP44, IER3, PIP5K1B, VSIG2, GBP1, IDO1, THBS4, FOXF1, SPEF2, L3MBTL1, ARTN, HSH2D, HSPA6, TMOD1, NPL, FZD5, ADAM28, KLHDC8B, ASNS, LPO, TNFAIP6, CASKIN1, OBSCN, SGSH, PAQR5, SIGLEC12, MS4A4E, SIRPD, RAB37, SIGLEC7, LACC1, TMPRSS13, ZNF853, HAPLN3, EGF, IL3RA, MLC1, EPB41L3, LTC4S, SSTR2, CDHR1, IMPG2, TM6SF1, SORL1, CREM, SLC26A11, LILRB5, GPR65, SKIDA1, RAB40B, PXDC1, CEACAM1, CEACAM6, C1QB, CLMB, MANEAL, HS3ST3B1, HSD11B1, APOC1, CISH, LPAR6, DMRT2, PDPN, PLAC9, NKG7, GABARAPL1, EDNRB, TNXB, S100A12, FLT3, CCDC57, NCKAP1, ETV7, MSC, CD180, KIR2DL4, HLA-DPB1, RSPO3, MGLL, KCNJ15, SNAI1, NECTIN3, STEAP1, CEMIP2, AVPI1, USP9Y, MUC19, NLRP1, RAB42, PILRA, BATF3, SPNS3, NRP2, MTUS1, HGF, CIITA, MPZL1, CCL20, CHST12, ALG14, SLC68A1, MEGF6, TDO2, RHOH, PTGS2, DDIT4L, G0S2, CTSG, OCLN, LAMB3, C2, DOCK9, ITGB7, RALGPS1, APOE, AIM2, PKD1, TSC22D3, CNIH3, MAMLD1, BTN3A3, GIMAP4, SAMD4A, MSR1, ZSCAN31, RASGRP3, TESMIN, KIF26B, DSE, CD5L, PDGFD, COL9A3, MAP2K6, ARRDC3, C3, MERTK, PDCD1LG2, F3, FPR2, MEP1A, LRATD2, AFF2, LTK, SERPING1, SPRY4, PTGER3, BTN3A1, ST6GALNAC3, PLD4, CD72, TNFSF15, MAFB, IFI44, KSR1, MAFF, PTAFR, CACNB4, SYNPO2, PPBP, B3GNT7, BSPRY, TMEM171, SYCP2L, DCLK2, FMNL2, SYT17, VIPR1, APLN, SDS, PPM1E, TTLL11, CLEC5A, KY, TEK, KL, CAP2, ARL4C, GCH1, CLSTN2, CEP70, CCDC102A, SERPINB9, IL4I1, KITLG, FLRT1, LHFPL2, CD274, FAM171A1, BIN1, CHAC1, GMPR, FGF2, GASK1B, APBB3, ADAMTS14, ITGA1, EPS8L3, IL31RA, PDGFRA, HAVCR2, CLIC6, STC2, BTN3A2, EXTL2, GRK1, OCSTAMP, MET, PAPSS2, EMP1, NLRC3, EPHB2, MAN1A1, UNC5A, DYSF, ADRB2, EPSTI1, TRIM69, SERPINA1, MMP9, COXFA4L2, BFSP1, PINLYP, VILL, LIPG, STAT4, CD226, ARMC9, ZNF33B, FCRL1, MATN2, GBP3, POLR3G, DNAI3, FABP5, SRPX2, COL4A1, CTH, PRDM8, LGMN, RHBDF2, GRIN3A, ZNF821, TLCD4, EPHB1, MAP3K7CL, CD101, RIN2, PCDHGA12, PCOLCE2, DGKG, ATP2B3, MXRA8, CIMAP1B, COL15A1, BCL2, DUSP1, CLEC4E, ORM1

Column: mmc3.xlsx-M1a-M1-Thai-53
Genes (878): MSC, ST3GAL3, OR7C1, RGS20, PPP1R16B, AIM2, WDR49, EPHB2, CELA1, IFI30, ATP1B1, TSPAN33, SLC45A3, COL6A1, SPOCD1, A2M, BFSP1, CCRL2, CXCL8, CTSG, AK8, STAT4, PGBD5, GUCY1A2, FCAMR, MLNR, VLDLR, ZIC5, MITF, DOCK9, TMEM263, ADPRHL1, ATP2B3, IL1B, CCDC57, PRR16, SLCO2B1, TNF, CD163L1, SYNPO2, CDCP1, DDIT4L, PANX2, TSPAN15, GPR68, PDK4, KDELR3, GAS2L3, SMTNL1, ALDH7A1, BBS12, CCL4, SYCP2L, CKAP4, CHPF, CTTN, LAMP3, PTGS2, SLC22A31, KCNJ15, IRAG2, SIGLEC7, ITGB5, GCNT2, SLC15A2, STAR, EPHB1, EBI3, HSD11B1, PDZD4, CENPV, EMP1, FYN, LPXN, SPRED1, ADAMDEC1, TDRD9, SKIDA1, NIBAN2, PSAT1, OLFML2B, IFITM10, CD226, SLC48A1, BTN3A2, AMOTL2, TRIM9, ADAM28, IL31RA, KCNA3, GPNMB, RRAS, HIP1R, C5, BMERB1, DPYS, RGS18, NPTX1, CD109, KBTBD11, DENND2C, AFF2, FRMD4A, FAM219A, TESK1, CAPN6, HS3ST3B1, ATP2B1, MSR1, XK, SLC12A7, CHST15, PCDH12, CCND1, FABP4, TLR1, SLC6A9, PLD4, NAB2, ZNF773, RAB42, NBL1, PDE2A, TNXB, SLC35E4, PITX1, MS4A6A, KLLN, SEMA3C, FAM114A1, LDLRAD4, GLIS3, KCNC4, EPS8L3, DOCK4, TRAF5, CISH, CDR2L, GNLY, ITGA11, TRPM8, PHETA1, PPFIA2, MAP1B, THSD7A, BATF3, ADAMTS15, FXYD6, YPEL4, FGL1, HSH2D, OCLN, CFAP44, IFI27, LAMP5, GPR157, USP9Y, TEK, ACP3, UPP1, ZC3H12A, TARM1, IQGAP2, YAP1, NEXN, SLC26A11, SERPING1, HES1, NEK10, C1orf21, NPL, BCL2, SORL1, RAB33A, ACSM3, GAPT, ZDHHC11, PPM1E, HAVCR2, SENP6, RWDD2A, BMP2, SRGAP3, SRRM3, MCOLN2, CHIT1, N4BP3, RARG, GPRIN3, STXBP6, VASH1, DMWD, MLST8, GOLGA7B, BSPRY, GABARAPL1, ADM2, STOX2, THBS4, C1QA, ZNF703, ADORA2B, HSPA6, GPR3, ADA, NAALADL2, FLRT1, SEMA6A, NCALD, GRPEL2, PC, CXCL5, PLAT, SIPA1L1, INPP4B, IL3RA, PPM1K, LRP1, CHST7, HMOX1, HDAC9, F3, AGMAT, BCL6, SPNS3, HLA-DPA1, TPST1, UNC5B, TMEM150C, CCL3, MMP9, NKX3-2, SNAI1, ACVR1C, SLC16A10, JPH1, PLAUR, SPEF2, POLR3G, CLCN4, AMN1, ID3, OTOF, GASK1B, GDF15, TMEM267, STAC, NCS1, SLC40A1, FHDC1, ANKRD55, TMEM86A, TSPAN2, LTA, TLCD4, HEATR9, ABCC3, OSGIN1, FPR1, HR, STXBP5L, SPTB, PLPPR4, COL4A2, NCKAP1, DISP1, GGT5, MSRB3, MROH7, ARL4C, PKDCC, ADAMTS14, PXDC1, CD14, NEIL2, SLC39A8, GPR84, KCNH2, SIGLEC9, MYLK4, HLA-F, SH2D2A, WDFY2, MELTF, RGS9, MTSS1, CLCNKA, BMP6, CCDC88B, POLN, KALRN, PHLDA1, ABLIM3, IRX3, PIP5K1B, DDR1, PRSS23, TTC39A, ADGRG5, KITLG, MCTP2, BCL2A1, LHFPL2, SLAMF7, SGIP1, RHBDF1, EGR1, DDO, ANKRD22, PLB1, SLC46A1, TMEM87B, CD5L, ZFYVE28, RHEX, HLA-DQA1, NOTCH3, SIGLEC12, FCRL6, PCDHGA12, ANXA3, NAV3, PPBP, COL15A1, GAS2L1, STAB1, BCL3, ICAM1, NHS, DUSP4, CARMIL3, PRKCQ, FUCA1, NKG7, KREMEN1, DRC10, SRCIN1, INPP5J, LAG3, ULBP1, GPR65, SERPINB2, TEAD1, GPR183, ZFP14, MGAT3, SCARF1, SSPN, C2, PFKM, LAX1, CYSLTR1, MLC1, RASGRF1, HLA-DRA, SYT3, BTN3A3, RHOBTB1, SNAI2, SEMA3D, ELK1, LRRK2, TBX2, MAMLD1, CLSTN2, DSE, RGMA, ASPH, EPHA7, IGFBP3, C1orf198, RAI14, TGM2, SLC68A1, PLEK2, ADAM8, RAB3C, NLRC3, IL32, DEPTOR, SULF2, HDGFL3, STARD13, FMN1, IDO1, ESRP1, LILRB5, ADAM12, TMEM171, SLC7A5, OLFML3, C2CD4C, ITGB7, NLRP1, HHLA2, TPM1, NEUROG3, IRX5, HLA-DQB1, TMOD2, SSC4D, ARHGAP22, SYT6, SH3PXD2A, ADAMTS7, OR52K1, LTC4S, SSH1, IER3, IMPG2, LYPD5, TBC1D2, NHSL2, COL1A1, MAFB, PDE7B, SGSH, SPATA31H1, RAD9B, SPIRE1, MBTD1, RNASE1, PHGDH, EBF3, FCAR, CALHM6, P2RY1, AIFM2, SULT1B1, CRTAM, TMEM255B, SLC43A2, RAB44, RHOBTB3, GOLGA8N, CAV2, RAB3IL1, AP3B2, VIPR1, ARHGAP31, PCK2, PCOLCE2, CCT6B, APBB3, SIAH2, TRPC5OS, SLCO4C1, PINLYP, LPO, PARD3, HSD17B14, AFF3, SLC16A7, SLC1A4, GRPR, LY96, QPCT, SLC39A13, CXCL3, SPRY3, DHRS9, ELL2, HLA-DPB1, GPA33, SLFN13, EDNRB, FAM167A, HLA-DRB5, SLC35F1, MERTK, L1CAM, SIX2, SPP1, IRGQ, RUFY3, DGKG, SH3PXD2B, ARMC9, SLC7A1, SPTA1, TNFRSF21, MTUS1, JUN, FAM135B, UQCC5, PPP1R3C, TNFSF15, PI4K2A, ADCY1, ALDH1L2, CHAC1, COL9A3, APBB1, TM6SF1, IL18BP, GPX8, PSPH, KLHDC8B, B3GNT7, MANEAL, MXRA8, CACNB4, ALG14, BAG2, SLC38A7, FAM89A, ABCB11, C3, SDF2L1, SERPINB10, KCNQ5, ARHGAP6, MS4A3, MEP1A, CD163, GALNT13, CHST12, NUMBL, HLA-DMB, TCHH, ATP2B2, AVPI1, PHLDA2, NR1H3, KIF26B, SLAMF8, NR2F2, FMO5, CXCL9, LGMN, DNAJC6, IL2RB, SCUBE2, DNAJB5, HLA-DMA, COL6A2, DTX4, LIMS2, COXFA4L2, SNX25, ZNF114, FGFRL1, RND3, L3MBTL1, HSPA13, SLC11A1, TUBB2A, APOE, ITPR3, TCF23, SHANK3, HRH1, RMDN2, LAMB3, ACE, LINGO3, CA3, PAPPA2, TIMP3, VILL, FCRL1, GPT2, MFGE8, ULBP2, ARID5B, KSR1, TREM1, MYO7B, C1QB, VCAM1, HK2, TMEM156, ZNF33B, LIPG, PTAFR, ZNF821, FZD5, SDC3, SH3D19, CYTIP, MYO1A, GBP1, MOXD1, MYEOV, TMEM243, COL6A3, CALHM2, SNTB2, TBC1D17, FCGR3A, MAP3K20, MEGF6, NT5DC2, TTYH2, STC2, APLN, CD22, DDIT4, TFAP2A, SGK1, MAST4, DLL1, SIT1, EIF4E3, STX1A, HAPLN3, AJUBA, PDGFD, C5AR2, JUP, CCL13, FABP5, APOL4, SH3BP5, WDR31, MPZL1, USP53, TIPE3, ZNF697, ADGRE2, APOC2, INHBE, TMOD1, DHRS3, S100A12, UNC5A, TMEM154, MGAM, TNFRSF12A, F13A1, LACC1, MAP3K7CL, AJAP1, LILRB3, CYP27B1, ASNS, SLC4A8, DUSP1, NATD1, PIGR, SPRY4, CCL20, PILRA, ARRDC3, MYO5C, VAT1L, CLEC4E, CIITA, B4GALNT1, FPR2, BIN1, PTPN21, MMP19, CAP2, RAB40B, PRDM1, RAB37, STEAP1, SOCS3, CARD19, KDM6A, RILPL1, SLC7A8, GRIP1, ACP5, TDO2, ATP9A, JDP2, MLXIPL, CFH, GATA2, SETBP1, SYTL1, GREB1, EPB41L3, MUC19, FBLIM1, KL, ALPK2, MCUB, MARCKSL1, TRANK1, CDYL2, SAMD15, FAM117A, NRP2, C1QC, APOC1, RTN4RL2, FLT3, CD180, GNPNAT1, DET1, PDGFRA, CNTN4, LANCL3, SERPINA1, FN1, IL1R1, PTX3, ZFP36L1, TFAP2C, CNIH3, MATK, IRAK1BP1, TRIB1, SMPDL3A, KIF13A, PYHIN1, GPAT3, TMPRSS13, MS4A4E, ZNF536, CASKIN1, IRS1, TRIM2, MGLL, TCEAL9, MAP1LC3C, LILRA6, RNF125, PACSIN3, CNTNAP1, LILRA5, MAGEB17, NLRP12, PKD1, SOCS2, RBM38, SLITRK2, TSC22D3, C1orf122, NT5E, SLC4A7, CEACAM1, GBP5, SSTR2, SPHK1, CACNA2D3, ADAMTS1, MAFF, SRPX2, FMNL2, TLR8, MYEF2, MEIS3, RAB11FIP4, SERPINB9, ROS1, MAP1S, RPS6KA5, CXCL16, ENOX1, CTH, NQO2, MMP2, TPRG1, MYO1B, NCF1, TMEM145, TMEM144, CAMSAP2, SLC38A1, RHOH, VIT, ENAH, ELOVL7, INA, WHRN, SMOX, ITGA1, ANKRD29, DNAI3, RCN3, HLA-DOA, TXLNB, TMEM151B, KCNJ2, SESN2, ZNF419, NRG4, NREP, PDPN, TENM3, CXCR2, GIMAP5, WDR91, ZSWIM4, PAQR5, MPP7, PHC2, FNIP2, SSBP2, LTK, GRB10, SH3RF1, RASGRP3, CDC42EP2, FGD6, SFRP1, TP63, SELENOM, CABLES1, PLXNC1, GIMAP4, CXCL2, SIM1, AKT3, GUCY2F, CXCL1, TNFAIP6, C11orf21, FCMR, SLC9C2, CEMIP2, PEX12, CTTNBP2NL, ISL2, RGS1, MET, TTC9, CD101, OSBPL3, STAG3, LRATD2, CREM, PGF, TUBE1, LRRC25, CLEC10A, AQP9, KCNK13, CLMN, TBC1D4, RAPH1, ARHGAP33, TNFRSF9, CCR4, CCL28, TGM5, WLS, CLEC1B, SLC37A3, SCG2, ST6GALNAC3, PDCD4, LAMA3, CHRNB1, ZNF439, INSM1, CLEC5A, AANAT, NMNAT3, RGL1, VCAN, PTCRA, CEACAM6, B3GALNT1, TMEM158, PAPSS2, RGS16, JMY, SEMA6B, SH3TC1, CD72, PLCXD2, FAM171A1, CEP70, FOS, NECTIN3, IL18R1, DYSF, GNG12, FGF2, VAC14, SERPINI2, HS3ST3A1, EFNB2

Column: mmc3.xlsx-M1a-M1-Unique_NHDP
Genes (125): ADGRD1, BATF2, UNC79, APOL3, GBP3, GMPR, CTSO, SNX7, KCNS1, TGFB1I1, ZAR1, RSPO3, GALM, RALGPS1, BTN3A1, GRIN3A, CLIC6, NEDD9, GSDMB, GCH1, KY, CCR7, OBSCN, CD274, GRK1, CARF, GBP4, SAMD4A, NR1D1, KCNMB1, TMCC3, MAP2K6, TRIM69, RBM24, NPAS4, LPAR6, RIN2, ARTN, SLC13A3, ZBTB12, ISG20, COL4A1, EGR3, OCSTAMP, LRRC17, IL1RN, GHRL, IFI44, KLF2, PAX5, SMIM10L2A, FAS, IL4I1, GBP2, MYOZ1, CUX2, AXL, ZNF853, EXT1, BPI, IL15RA, SDS, ATP6V0D2, CLMB, ESAM, G0S2, COL22A1, DMRT2, SYTL3, TESMIN, INKA1, LGALS12, ZSCAN31, NKX3-1, PLAC9, CCDC102A, PIK3C2B, SIRPD, ADRB2, ATOH8, CCL8, SYN3, LOXHD1, VSIG2, MATN2, NUAK1, EXTL2, ORM1, TTLL11, CELSR2, RAB6B, KIR2DL4, SAT1, RHBDF2, PDCD1LG2, PTGER3, ORM2, PRDM8, LGALS3BP, RTN4RL1, DCLK2, SECTM1, PIPOX, IFI44L, COL12A1, FOXF1, ZNF852, PDE9A, IL15, TENT5B, TMEM255A, CDHR1, MAN1A1, EPSTI1, FIBCD1, ETV7, CXCL10, CIMAP1B, TEAD3, HGF, SYT17, TAP1, EGF, S100B, ROR2

Column: mmc3.xlsx-M1a-M1-Unique_Thai-53
Genes (453): NEK10, GRPEL2, MTSS1, CXCL3, NREP, SPTB, SPIRE1, PC, DENND2C, KDELR3, FAM219A, TDRD9, ZNF536, ABCC3, TFAP2A, MAP1B, HK2, GPR3, GATA2, MGAT3, TUBB2A, SAMD15, ACE, MOXD1, TRAF5, SLC4A7, INHBE, RGS16, PCDH12, SELENOM, DTX4, HDGFL3, MATK, TMEM255B, GAS2L1, BMP2, PLB1, TMEM263, LY96, SH3RF1, PPFIA2, ALPK2, PKDCC, CHST7, RAB33A, RGS20, RNASE1, ARHGAP6, NQO2, C5AR2, TRIB1, MAP1LC3C, CCL28, SLC22A31, GPR157, CCT6B, DNAJB5, N4BP3, SLC1A4, ZFP36L1, FOS, TMEM87B, RBM38, PTPN21, LPXN, SLC4A8, RMDN2, CHRNB1, SLC37A3, GOLGA8N, SH3TC1, LAX1, MCUB, EFNB2, MYLK4, PLCXD2, UPP1, TMEM151B, GNPNAT1, DEPTOR, TTC9, RAPH1, BAG2, B4GALNT1, KCNQ5, TBX2, NR2F2, RPS6KA5, RHOBTB3, STX1A, CELA1, SLC43A2, APBB1, IRS1, LAMA3, DNAJC6, STARD13, NIBAN2, DDO, LINGO3, HSPA13, PRKCQ, ABCB11, IL1R1, CAPN6, CALHM6, SSC4D, JPH1, NAALADL2, AMOTL2, NPTX1, GPR68, XK, RAB44, IQGAP2, SLC39A13, ARHGAP31, USP53, TBC1D17, AJUBA, FMO5, PDE7B, ZC3H12A, SULT1B1, SH3BP5, NHSL2, KCNC4, FCMR, INPP4B, ATP1B1, FCAMR, ZNF697, RASGRF1, FGD6, SEMA6A, MELTF, IRX5, COL1A1, RAB3IL1, GAS2L3, RHBDF1, CENPV, SLC35E4, TMEM150C, QPCT, NR1H3, SSPN, MLST8, TSPAN2, FNIP2, WDR91, EGR1, ID3, NBL1, DPYS, TRIM2, ELL2, SIM1, C2CD4C, MMP2, RUFY3, PSPH, VASH1, KIF13A, BCL3, ELOVL7, JDP2, IL2RB, AGMAT, CCL13, ATP9A, ZFP14, ZSWIM4, ANXA3, ZDHHC11, IFITM10, GDF15, SSH1, TENM3, ITPR3, BMERB1, JUN, TLR1, SEMA6B, TBC1D4, CXCL8, PPP1R16B, POLN, PANX2, PHLDA1, ADAMTS15, INSM1, PTX3, PPM1K, CNTNAP1, UQCC5, SNX25, SCG2, CYTIP, CKAP4, DET1, JMY, ADA, TSPAN33, PLEK2, FXYD6, SEMA3D, LANCL3, SIAH2, STOX2, NT5DC2, MS4A6A, PDE2A, ADAMTS7, MITF, DDR1, AMN1, PRR16, RHOBTB1, SLC7A1, MLNR, SH3D19, SH2D2A, TP63, HR, C1orf21, TNF, BBS12, NEXN, SLCO2B1, NEIL2, MAST4, TMEM145, CYSLTR1, ULBP1, ZNF703, FAM167A, CYP27B1, RTN4RL2, ACP3, LAMP3, TRIM9, TRPC5OS, TPRG1, GPX8, C1orf198, IRGQ, IL1B, CARD19, KDM6A, CCL3, PGF, ZNF114, TUBE1, FBLIM1, MGAM, SLITRK2, SLC39A8, ITGB5, NCS1, LRP1, NHS, DHRS9, ELK1, COL4A2, SPATA31H1, RGS9, HIP1R, DDIT4, WDR31, ANKRD29, ADAM8, SRRM3, FGL1, SCUBE2, TMEM158, LTA, TPST1, KCNH2, CALHM2, NT5E, CCL4, SCARF1, SENP6, PI4K2A, TEAD1, AANAT, CAV2, SLC45A3, GPNMB, PGBD5, IRAK1BP1, CTTNBP2NL, KBTBD11, ATP2B1, CLEC10A, GCNT2, SIGLEC9, PFKM, NLRP12, SYT6, CD22, TCEAL9, MROH7, ACP5, GPR183, GOLGA7B, CD163L1, GIMAP5, RWDD2A, YPEL4, PDZD4, MAGEB17, ULBP2, RRAS, ARHGAP22, AKT3, FCRL6, MMP19, CABLES1, IL18R1, PHETA1, TIPE3, SDC3, MAP1S, SLC9C2, ENAH, TNFRSF12A, FCAR, NKX3-2, JUP, SRCIN1, ADCY1, ASPH, SLC46A1, EIF4E3, SPRED1, IL18BP, NOTCH3, PTCRA, SIT1, VIT, SYT3, A2M, TARM1, TMEM86A, NUMBL, FGFRL1, SLC48A1, SOCS3, FAM89A, TBC1D2, MFGE8, SIX2, MCOLN2, ITGA11, SLC38A7, RNF125, SLC16A7, SNTB2, OR52K1, COL6A3, VLDLR, VAC14, CARMIL3, ESRP1, CD14, HEATR9, AIFM2, ADORA2B, CLEC1B, ADGRE2, UNC5B, TMEM267, TMOD2, OSGIN1, TRANK1, FAM114A1, ICAM1, LAG3, ATP2B2, OSBPL3, SDF2L1, SLC7A5, FMN1, PITX1, PLPPR4, PACSIN3, SFRP1, PPP1R3C, CCR4, ADAMTS1, CD109, C5, HLA-DQB1, APOC2, DMWD, FRMD4A, SIPA1L1, LRRC25, PSAT1, SH3PXD2A, FAM117A, HLA-DOA, PDCD4, GREB1, SLC35F1, SHANK3, AK8, COL6A1, AP3B2, ABLIM3, EPHA7, MYO1A, TSPAN15, MAP3K20, RILPL1, CDR2L, TMEM243, TTYH2, PLAT, PHC2, RGS18, ALDH7A1, PEX12, ACVR1C, MBTD1, CDYL2, RCN3, IGFBP3, CHPF, TIMP3, VCAN, PAPPA2, LYPD5, HRH1, KLLN, SULF2, SGK1, ZIC5, TNFRSF21, FABP4, NAB2, NEUROG3, SMOX, GALNT13, MSRB3, TREM1, TESK1, RGS1, PHLDA2, PCK2, C11orf21
